Paper: PMC10104878 (part 52 of 99)
Source: Rummagene, which extracts columns of genes from supplementary tables. Genes are given as human symbols even where the study used another organism, and not in the table's order.

Column: 41419_2023_5788_MOESM3_ESM.txt--Unnamed_252
Caption: on five independent GBM expression datasets for all the human TFs [33] (Supplementary Table **S2**)  Supplementary Table S2
Genes (527): TDG ADAM30 YTHDC1 SMAD6 FMO1 RNF103 ID4 EHHADH DDOST TBP OTUD5 FERMT1 LMTK3 DNAH3 POLG PMPCA PPP2R5A ARHGEF10 SLC22A8 ICAM4 CPT1A GFOD1 ZFP82 RAB6A SSTR2 SPRR3 NONO ZNF546 HDAC4 ZSCAN21 TFEB MINPP1 PABPC1L POLR2A HMGCL NSG2 EEF2K TRIM21 CEMIP2 MOG DAOA PDC AKAP8L DGKQ SAXO1 ANO8 LY6G6C CRYBB3 MCRS1 CLEC4M NGF DIP2A FSCN3 ASF1A ZNF428 ADPRHL1 MMP28 PAK1IP1 DHX34 CELF3 HLA-DRA MEPE NUCKS1 CERS6 ACAD8 PHYHIPL PCDHB11 SHMT2 METRN C1R C11orf42 PAK3 HUNK RELB IDUA IPO7 HTR3A RSPRY1 IGF2R GEMIN7 SLTM HOXA5 ACTR6 ABHD2 ASAH1 GAS7 SPAM1 NUDT15 MAD1L1 LZTFL1 HSD3B1 RPA3 SSTR3 NLGN1 CYTH1 CGGBP1 NECTIN1 CLTCL1 PUF60 CUL7 MAP7D1 ASPG PDZRN4 TNXB TSPAN12 MYO7A RSPH6A OR3A2 ADGRL3 GTF2IRD1 NLE1 TRIM50 FSHB TLCD3B MCM3AP CYP2E1 TNK1 SNX33 PLIN3 GTPBP2 FAM174C DCAF10 CIDEC PTGER3 PRRX2 APOA2 GJB1 NXPE3 RRP9 CYP2A7 SNX15 USP42 NEK9 KLF9 KIZ BRICD5 PRX KIF3B NET1 RCN2 PTPRS USP1 GRAMD1A CLASP2 LBR GRIN1 WDR13 MRPL38 CST1 ZNF45 ZNF623 ARHGEF11 CARD14 MORC2 CCL25 SLC7A1 TOX4 CD164 SMPD1 FUT7 MEX3B MUC1 MATR3 CD300C OR51B2 SERPINA2 PRDM9 ASL CLDN23 EGLN2 DNAAF5 CIC CHRNA2 RABEPK BCAM DEPTOR TSPYL4 SNAP25 KLHL12 EGLN3 ZBTB20 TXNDC12 FBXO46 KNL1 XPO7 RRM1 CCDC60 CASP3 TRIM37 TRPM8 HPSE STK4 TAF11 TNNI1 LDHA CD81 HAS1 VMO1 IRF5 RHOF BTAF1 FBXO3 CLDN11 PRMT5 RBSN CA1 SLC33A1 MAP7D3 ERICH5 ANKRD46 PCDHA5 KCNC4 FXR2 SMG7 PTCD3 ADAM12 TMSB10 RNF169 SLCO1A2 SVIL AIDA IVL MAN1A1 NDE1 DEK LHX1 CSMD1 SLC39A1 KDM5C SMC3 IL17B TP73 GATA4 LAMA2 GBA2 DAB2 POLD4 ABRAXAS1 ATP6V1A LRCH4 SLIT3 ALDOB SETD1B C6orf136 NYX HDAC3 ZBTB45 GABBR1 RAPGEF6 EIF4E2 TAF10 CRYM TOR1B SPMAP2 ROBO4 FOXO4 TCEA2 SREBF2 PEAK1 ARF6 YTHDF2 DNASE1L2 ISM2 UPK3A BRSK1 MFAP1 IGSF1 TCL1A LTBR VAMP5 NPC1L1 TULP1 TRIAP1 SYNGR1 TSPAN7 ANAPC2 NSUN3 PRSS27 BABAM1 CCDC61 ENG ATOH1 SSC4D KMO TOM1 NOXRED1 RIF1 NCAPH2 ZNF462 CD44 RSU1 PDE1B RBM34 BCL2L11 COX6B2 CASP8 KCNN2 ZNF486 TFF2 RUVBL2 MYO3A ZNF575 PYY PLG LEF1 TMEM190 NCR1 OOEP TSPO KRT33B ARL3 ZBTB6 IL1RAPL2 DCTPP1 TECTA ADRA1D CCDC9 CAMKK2 PELI3 WDR33 VPS33A FUT1 CARD10 ABCC6 UBE2NL ROR1 PPP1R16B PUM1 SLC25A47 GGA3 DHPS IHO1 ESS2 RXRB RNF2 NPPB NOL7 ADRA1A BORCS6 KRTAP10-11 LCOR MATN2 ETS1 ZNF205 PLK4 SCAMP4 SP140L FLII LTBP4 HNRNPDL PAX4 DRP2 AFF2 CD63 TUBB6 SELENON MROH2A FGF20 RASGEF1A NR6A1 MEFV SERPINA10 HAUS2 LBX1 GFUS GABRB3 ASPHD1 TEX13A WNT9A PTGER4 ADRA2C MUC5AC KRT38 GARIN4 ACVR2B RBL2 SOX6 GP1BA KIFC3 ERF GPR65 RNMT DNAJC9 SLC45A2 PEX5 AP5M1 ZNF93 PAX8 LRRC27 DYRK2 NANOG NOX1 RBM33 UBA5 ATP5MC2 SLC6A18 FTCD ZNF26 SECTM1 GNAI2 LEP NVL ZC4H2 TMPRSS2 KREMEN2 MAT2A ZNF260 PAWR CPNE3 CACNG5 HLA-G CUL9 LPAR5 ADCYAP1R1 ADM2 ADRA2B EPO FAM114A1 CEP76 SLC5A1 KRT33A PDE4A MEX3A UCN SH3BGRL2 PLTP SPDEF ITPA HAND1 CSPP1 NXF3 ZMYND11 PSMD13 LHX6 COL26A1 TNFRSF13B SEC61A1 ZAP70 AEN KLF12 INPP1 SPEM2 TAGLN2 NRG2 ANKRD31 CPAP REN FYCO1 U2AF2 XPO1 CHRNA6 UBR4 NHEJ1 SSR3 CAP1 PIK3R3 SATB1 HRH1 IFT25 MFAP3 MTA1 KCNJ1 URI1 DEPDC7 ETV1 WBP1L PRKACG ZNF599 AKAP7 CELF1 RIPK3 HNRNPH3 FAM110A RBM38 SETD4 TRIT1 H1-6 SETDB1 SSH2 SNRNP35 HES7 ZNF354A PDE3B BZW1 TBC1D30 ABCC8 PPM1M TH RTKN WNK2 KCNA1 NUP210 SMAD2 KCNA4 CLIC1 KAT2A ZNF680 SRGAP2C PGLYRP4 RARB AMACR SPATA46 KCNH4 CCNB1IP1 DPM3 SLC5A8 OTOF TSPAN32 LILRA2 ABCA3 CCT3 ARHGAP18 TPSD1 WDR74 MTSS1 PDGFD EIF4G3 TM7SF3 ZNF768 DRD2 HSD17B2 TOMM34 PABIR3 MAN2C1 PTGER1 ZNF12 TXNIP

Column: 41419_2023_5788_MOESM3_ESM.txt--Unnamed_253
Caption: on five independent GBM expression datasets for all the human TFs [33] (Supplementary Table **S2**)  Supplementary Table S2
Genes (531): MAP2K4 CAVIN1 ARSA SLC35A3 ZNF587 CDHR5 MAPK13 MYL11 SPINK2 PCDHB5 GPR50 ACADSB HIF1AN PEX5 IL22 RAB17 MEGF11 RASAL3 CLIC4 FMR1 CHRM5 NOD2 ATP6V1B2 CSNK1G2 TREH ZNF175 MTMR1 SMC1A ZNF668 NELFCD ATN1 GCM1 LECT2 AVPR2 PDLIM4 GARIN4 KCTD20 PCGF1 DSE HLA-DRB1 ERRFI1 MAP3K1 KAT6A DPP8 CHRNB2 SLC4A7 PPP1R1A SESTD1 KIF3C TCF12 B3GNT8 CCL17 RNF121 RSPH6A IL1R1 C1R RACGAP1 SYNGAP1 SLC25A36 OTUD4 CCDC93 MMP25 CAB39 ZNF227 SYTL4 PLXDC2 NCAPH2 PCDHB10 RPAIN BCAT2 FBXO28 USP1 GSDMD VAX2 ITPR2 SELENOM YJEFN3 TNS1 SLAMF7 CNTN3 ZNF605 TOMM40 ZCCHC8 ANK2 RAB4B MIP SLC35E3 RHAG DNAJC7 INSM2 RIOK1 PALB2 EID3 ITIH1 CYP8B1 CEP95 CPN2 SLC35D3 HOXB1 TP73 PPIB PCDHA5 FNBP1L PTCRA CR1L SPATA16 C5orf46 ADAMTSL2 LARP4B S100A2 SRSF10 DHX30 OPRM1 RASL11B GPM6B STEAP4 SSTR2 LTB RXRB NUDT11 MRPS30 CDH15 DNAJC18 MID1 CLDN17 MT1F INTS3 ARL6 CSF2 SMAD2 TGFA FDPS DAPP1 MSH3 A1CF PKP3 HES4 HRH1 GLT1D1 NEFL AEN MLXIPL RBMS1 ZNF253 NUMB NMNAT1 POU4F3 OPRD1 TUBGCP3 TADA2B UCN3 CYFIP2 JADE1 DMAC2L ANP32B DPYSL4 OXER1 PRDM2 RHPN1 VDR LCE3D GLP1R ZBTB17 ATP6V1F PRKAB1 HNRNPDL CHD7 PLA2G4F KCNQ2 PLEKHG5 WDR5 SFN TUB MCM4 FOLR3 ANKRD6 CD48 CEMP1 CLDN18 COL11A2 RHBDF2 RPL41 H2AZ1 MCC ICAM4 JAK3 CRYGA MAP4K3 PTH1R SSR1 TUSC3 KRT4 IFRD2 KLHL5 MMD2 PIEZO1 PDE4C TMEM26 HBZ DENR DCST1 RPL4 MBIP DNMT1 VIPR2 ZNF202 CISH CCNP ILF2 PIR CD14 DNAI1 CHRNA3 MNX1 TTLL10 GSTCD TPSAB1 MTFR1 NEUROG2 CLDN12 ATG7 CYP1A1 CCNL2 HSD11B1L TULP2 LCOR MUC13 SLC5A4 ADAM8 MLLT1 KLHL21 FBXO9 CRLS1 HSD3B2 USP3 PIGA CIMAP1A HIRA THRA NOP58 CHAD ACAP1 NXPH3 U2AF2 GPR27 RNF38 RAB5B ST6GALNAC4 ZNF771 CD200 EPS8L3 SNRPE PDE3B CALCA NCR3 IGFL2 M6PR NUTM1 CPNE7 IQGAP1 GNB2 ZSCAN21 EIF3B ADAD2 LRRC2 S100A4 CREBL2 PHACTR4 BCL3 MR1 VRTN CTBP2 SCAMP1 MXI1 PNMA3 XPNPEP3 CIMIP1 FBXW5 TERF2IP SETMAR EIF4A1 KCNH4 GAL3ST4 SAP130 NR6A1 CDCA7 KCNJ3 SPIB AK2 HAO1 VEZF1 IKBIP ELK4 CASP10 SETD1B RPS6KA6 SKI SLC30A5 ABO RAB38 RRP12 CACNG5 ACOT11 OSGIN1 SMOX ADAM17 ADGRV1 TBC1D24 SPC25 ATP13A2 SNAPC1 MSH4 EID2B CCL25 SPINK5 SRL ACTL7B FAM107B TNC MAGEA8 ZNF521 BMP8A WDR1 SIPA1L1 ERAP1 MFHAS1 OTUB1 ZNF629 RHBDD1 PIK3CD ARHGAP42 KANSL1 TMPRSS4 FCHSD2 TAPBP DFFB LSP1 PDLIM3 SACK1H LYN CAPN7 USP4 DAO BNIP3 BTG1 NSUN4 FBXW11 PPP1R10 LCE2B RBM4 CCR3 TAFA1 SSTR4 AMBN KRTAP8-1 PVRIG RUSF1 RO60 PRKRA POMGNT1 HBE1 ZNF215 TNS4 CYB561A3 SMAD6 HINFP RPA4 APPBP2 ABCB5 SPOUT1 TMPRSS6 LHB CDC14A ZNF20 RAB35 HNF4A TTC31 LENEP MBD5 TAP1 CUEDC2 FUT3 OPTC SAFB2 SPATS1 PRRX2 UBE2N BABAM1 MRPL30 SPMAP2 IRX5 ACTL7A RPS6KA5 UBAP2 ADRA1D SCAMP4 HYAL1 ATP5IF1 CAMSAP1 MILR1 SPPL2C TMEM33 MBNL1 UBA7 TRPV6 FCGR2A TPO CNDP2 ZKSCAN7 DBI CARD6 CEP57 PROZ PLEKHJ1 RNF216 SRSF7 HTR4 DOK6 GP9 ZNF609 TYK2 KCNC3 AASDHPPT MVD ZNF558 SFPQ YTHDC2 NASP TSSC4 EPN2 TBC1D13 VAMP5 PSMD6 SLC5A2 SOCS6 PRKACG HTT TOP2B ZNRF1 DRC5 NDST4 EPO LDAH LZTS2 ILF3 PRDM1 BBS10 CSTF2T YTHDC1 RSPH14 GLRX3 TFF1 CHIA ASIC1 UNC13C G3BP2 HELZ NKRF NCOR2 HEXIM1 TRPV1 UBOX5 PTPN12 PRX NHLH2 CUL2 DRAM1 FGFBP3 ADRB3 SLC39A12 ACTG2 SOX9 HMGCLL1 H1-3 CGREF1 JPH2 IFNW1 MISP DCTN5 LTBR PRR4 KAT6B ZFP69 COL6A2 OSGIN2 CRH BGN TBC1D5 IRF8 GPLD1 KRT31 IGBP1 TMEM158 S100A1 LILRB1 KLK11 OR7A10 TACSTD2 KCNC2 SBK1 ZNF610 RBM25 GFI1 DIO1 LHPP PCGF2 H2AX SHPRH IMPA1 SYNCRIP ZNF875 PICK1 DLL4 TTBK1 MAGEA10 RICTOR SH3BGRL3 OTOR BUB3 GLS2 PHOSPHO2 TNFAIP3 DYRK1A GSPT2 YEATS4 DRAXIN CROT PAX9 CALY LRP6 MELTF

Column: 41419_2023_5788_MOESM3_ESM.txt--Unnamed_254
Caption: on five independent GBM expression datasets for all the human TFs [33] (Supplementary Table **S2**)  Supplementary Table S2
Genes (517): AGFG2 SPATA31G1 IL13 ZBTB16 PRR13 MTF1 TMEM151B ORC1 PCK2 EIF2AK2 KHDRBS1 CSE1L KRT84 NSL1 CCDC134 ATN1 CERT1 ADRB3 CLEC2B QNG1 EFCAB14 SNAP91 C10orf88 AMN1 BUB3 LRFN5 STK25 C2 SLC22A11 GABRP CCS HNRNPL RAB35 RHOC C22orf15 PFN1 NFKBIZ KRT17 NARS2 GDF15 SMURF1 CARMIL2 ZFY STARD3 ALDOB PRPF40B ARF6 CRH CCR4 TNRC6C MEPE TMEM214 SHANK2 NEU3 SLC25A42 CEP57 TMPRSS4 ODC1 SENP1 KHDRBS2 GPR65 TIMM13 CCDC150 UPK3A P2RX1 SCAF11 ITIH4 LHX1 SKAP2 SFPQ ERCC2 TSTD2 PLCE1 CHRNB3 XAF1 SEMA3F STOML2 ADM2 JAK1 B3GNT8 PPY U2AF2 BRI3 MGAT1 ITPKB RPAP3 SLC5A5 FAM184B SPINK4 BSN JRKL ZSCAN16 APOA4 TNS4 HNRNPH2 WNK1 TM9SF1 NADK ARHGEF16 ZNF620 RUVBL2 CD58 ANKRD27 SLC25A25 CYTH4 GPX1 RUNX2 CUL3 ABCF1 NOL4 TAS2R14 AP1S1 GABRB2 CAV2 TBC1D12 MSL1 KCNJ4 RGS12 XPO5 METTL3 BPTF KRT5 ANAPC5 TMEM145 RAB15 MAPK11 EIF2S1 FNDC11 TSPAN4 AJAP1 PTPN11 HMOX1 TLR7 HELLS HCFC1 OXT MYO15A CAB39 TNNI2 MMP1 CMTM1 CENPO DNAAF5 TM7SF2 PTPRC CDC40 CEP170 IL17C TAF5 ZNF74 ABCG4 AMN SLC39A6 INTS12 ZNF318 USP22 VAMP5 LRP2BP SIAH2 TRPM1 DCBLD2 PTMA PML CBL GAB3 LAMC2 RPLP0 ABR GARIN5B TPSD1 RSPH6A NREP TIGD3 PARD6G ZNF146 ARMC5 FOLR3 DCDC2B TEAD2 ST8SIA4 PRKACB PRSS22 NRF1 EDA BNIP2 PRPF3 CABIN1 TMEM130 ENTPD2 HPS3 TJP3 MDFI TP73 CFI OAF SPSB3 HRH3 SMG7 NENF BAIAP2 MAGEB1 PSRC1 SLC66A1 UBE3B TNFRSF11A MCF2 CLCN3 MAPK8IP2 RAB7A DHX40 ST3GAL2 LHPP RECQL BEST1 CACNA1F HSPA6 EXPH5 SRSF5 WRAP53 USP10 MAP2K3 RFC5 SS18L1 NCOA2 MYBPC2 PRR30 UQCC1 MAP3K4 C1orf105 YWHAQ SND1 USP8 BST2 ZNF224 LMAN2 CEP72 CLGN CCNA2 CYP2E1 NUP188 TNR UCP1 PRDX6 NECTIN1 RARA DHX29 PIWIL2 SUPT20H RMND5A CD8A BCL2 CIDEB THAP12 P4HTM CYP27B1 WDR83 EIF2B2 FOXP4 VAMP7 H2AZ2 SERTAD1 ADRA2B NF2 PLSCR3 KCTD4 SMPDL3B ELOVL4 CCL1 PPP2R2D PLIN4 GFRA2 MMP26 M1AP EVA1B RANGAP1 GPX8 STK4 PHF6 ZKSCAN7 TEDC2 MYF6 IFNA2 CAPN15 MED29 URI1 TREH TUBG2 DGCR2 COTL1 MFN2 ZNF646 TNFSF12 ABHD17B JUND TRMT61A STAT6 SSX3 ATP2B2 COL6A1 PAOX ZNF677 NT5C1A KCNC2 ASB4 IL1RAPL2 CHRNB2 UNK ZCCHC4 A2M SSX1 TSPOAP1 ADNP2 ZNF654 IHO1 CRHR1 BTG1 SPCS3 AIMP1 NACA CDC14A HHLA2 RAB3IL1 LIMS2 S1PR5 CEP95 SLC45A2 RGL4 GSTM1 AP2A1 ZNF138 GABBR2 PRKCD KRT83 AMPH ZCCHC18 CHPF2 ADRA2C TIE1 CABP4 ENC1 DNAJC16 IL17RC SRR LNP1 ZNF711 CCL23 PRR14L ZNF518B RAB6A ATOSB TRIM25 SRSF1 SPAG16 SPATA3 GNB5 RASSF4 CXCL13 CCDC121 ZNF384 NCBP1 MMEL1 WWOX PCDHGA10 TRARG1 MROH7 S100A3 MUC13 ERP27 CTLA4 PRX SPIRE2 FFAR1 CKM DPF1 S100A9 PRKAB1 SHB VDR TRIM15 ACTL7A C6orf62 IQSEC1 ITGA2B MYO9A MMD MYO1F TFPI SAMD15 VTN MEX3B CWF19L1 PPP2CA RANBP1 PUM2 COX6B2 SLC25A12 LOXL1 GINS2 ADAMDEC1 TCF3 RIMS1 DHRS12 GPR135 PURG TRIM2 C1orf116 MLC1 PRRT1 PTER GPR6 UCN3 TFCP2 ELOA2 GPR3 TSPAN10 TOP2B ASNSD1 PPP1R11 KSR1 PCIF1 MBD3L1 DMAC2L PAX1 ANKRD13B AFF1 PIR DBH RNF43 C1QA BMP7 LACC1 MTURN SNRPA VCL CYBRD1 HYCC1 CENPW RNF39 ZNF296 CHML BTRC KNL1 BHLHE22 PDP1 CCNG2 ZFP37 TAF4 SUGP2 SPDEF GBP1 TLDC2 LITAF N4BP2L2 AGL KIF12 RALGAPA1 CNNM3 CHRM2 ELF1 KCNAB3 ILRUN HBZ ZNF555 FKBP6 USP47 TNIK KCNE1 DNALI1 KCNV2 VASH2 S100A4 PRKCG MEST LRRC59 PIGC RAX EIF4EBP2 DAZAP2 POLL ARFGAP1 ACTR8 TRIML2 FGFBP3 EMC10 PACSIN1 SPTB SH3BGRL2 SNAPC3 GCNT3 ZNF292 GART GTSE1 STAR MT1M PTPN7 RLN3 CDK8 INSRR NHSL2 PROSER1 IFNB1 GKAP1 HEATR5B PTPRCAP LILRB3 XRN2 IL4R DDX19A FADS2 IKBKE POLRMT FGFBP1 MUC1 BDP1 BOK MEX3D NKX2-1

Column: 41419_2023_5788_MOESM3_ESM.txt--Unnamed_255
Caption: on five independent GBM expression datasets for all the human TFs [33] (Supplementary Table **S2**)  Supplementary Table S2
Genes (515): GNAI3 CUEDC2 ATXN2L CNTN2 ZNF610 IDUA KCNG3 TNFSF10 RBBP4 ADAM10 CD53 PHF1 COMMD10 CCT2 AQP2 ELAVL1 KIF2C RXFP3 MPP3 MYC RPAIN ESRP2 TRIM31 TMPRSS2 DPH5 RMND5A CYP2A6 INTS5 SAC3D1 ATF6 BCL2 WDR89 CXCR5 RPS6KA6 SLC16A7 COL20A1 MAGEL2 PRLH TBL1X DCXR SHCBP1L ZNF821 GALT GABRG1 TENT4B HTR1D ZNF2 TMEM151A GLG1 TBKBP1 C1R PIP5K1C TAF12 WDR5B RNASET2 TAF1 ASPG PRR23E ZNF837 HHLA1 LRRC41 MEX3A DDX3X MAGED1 NCK1 EEIG1 STAP2 CHAT RPL36A AP1M2 SCP2D1 CFAP52 ZNF624 WDR53 GLP1R LRRC34 MFN2 VASH2 HNRNPA1 KCNIP3 GDAP2 HOOK2 TFDP2 SF3B4 CCDC61 JARID2 NDOR1 SLC6A4 MACIR APOBEC1 DMRT1 TNS1 RNF214 RSPRY1 G6PC3 HAND2 USP6 CCDC85B TEX55 PCDHA10 HCN4 LCP2 WNK1 RIPK3 S100A5 CACNA1F SLC35C1 RAX ASH1L BNIPL KIF3B CA1 RPS28 ZAN PTCH1 KRT84 CCDC40 GTF3C1 CCNB1 REC8 GCC2 KCNB1 SPDEF GGT6 COX5A PHF3 SYMPK PROX1 LRRN4 TAOK2 DBP FAM13C CDHR2 PADI4 FAM167B TRPM2 ZSWIM9 CSDE1 ELF3 ZNF397 EBF4 RRAD MYB PCDH7 RHOT1 AMPD3 KLRG1 ABLIM2 LCAT DUSP26 NASP SETDB1 COXFA4L2 GEMIN4 FSCB MAP2K7 PML GTPBP8 TLX2 COG5 CFAP45 SULT1C4 PLAU CCR6 MAP7D3 IFNGR2 SVEP1 ZNF644 ELAVL4 KCNJ1 CEP76 NUCB1 BRMS1 MYO1E ANAPC4 CD8A KHNYN IL17B CDK5R1 KNG1 ANXA1 SRM NAGA SPACDR ANKUB1 NEK1 CDK12 SMUG1 ATG9A BACE2 RHOJ MINDY3 SERP2 ZNF502 BIN2 NOP56 MAP3K7 PLEKHG2 B4GALT1 IL22RA1 PKD1 OAS3 TOX4 SPATA12 LAMTOR2 PLXNC1 MYD88 HCRT SMCHD1 PAQR4 AGMAT BRF1 GLS KXD1 SCAPER LSM7 TGFBR1 CYP17A1 MAPK3 PLXND1 TSNARE1 FERMT2 IL6R DEFA5 INHBC UTRN KIDINS220 DPF2 DENND2D SZT2 CLCN1 RC3H2 FSTL3 SUSD5 STAM ASIP KRT34 PADI1 SUMO1 GFRA3 ZNF668 PLA2G7 PTOV1 MAPK12 AKT2 BTN2A1 MMP7 SMPDL3B ULK4 TSKS GRB2 CLCA4 SLC8A1 NEUROD6 IFNG SPI1 AZU1 HMBS CYP11B1 MMP14 UPK1A SYCN ANKMY1 EPM2AIP1 NLRP1 ASF1A H1-5 SATB1 CCL2 CLDN17 SLC48A1 VWA5B2 MACROH2A2 MYO15A AKAP8L CD63 CACNA1A LCLAT1 SCIN CKM DOCK11 GPR21 KLK13 CTNNBL1 ADPRHL1 CTSA MYEOV ARVCF ARHGAP18 SRPX2 FOXP4 CERK TSSK3 PRKCA SMOX CLSPN CCR1 ANKRD53 CCDC124 MUSK PSD3 ADPRS YBX2 UNC50 HOXB5 CNOT3 AGBL4 SLC16A1 RASSF4 RRP8 DKK4 TMPRSS6 MVD CENPB PLEC CBR1 FOXN3 ANKRD34A RNF130 CSE1L FBXO30 TYMP DTL SYCP1 MIGA1 AGXT SPAG9 MAP4K1 CNOT12 FEZ2 TSG101 S100A11 CYTIP ADRB1 UBA2 PAXBP1 CCDC70 ELOC DDX19A R3HDM2 DXO RBM8A SPN ZC4H2 PRX CCDC91 OXCT2 MYL11 CENPT BMPR1A PKNOX1 ISCU TMEM94 SEMA7A OLFM1 CHRNB3 RBBP5 NELFA STXBP1 GSTA3 CD302 KLK15 ST8SIA3 H2AC15 RPL3L VIM GRAMD1C ZNF276 UPF3B RBFOX1 CCN5 EGFR POFUT2 CREB5 VAMP8 PGLYRP2 PLEKHG3 COL17A1 TSN TNXB ZKSCAN7 PTPRS SRSF11 GNAT2 PNMA2 ULK2 CEACAM19 MAST1 HSCB WNT3 NUP88 SLC39A5 ZNF358 JAK3 TFEB TUBB P4HA2 SEC31B KSR1 HPF1 MRPL14 RP2 USP38 SPSB3 SARDH PPIP5K1 RAB15 MKS1 SUPT3H TSC2 CYSTM1 PATZ1 VAMP5 PGLYRP1 HERC1 GNB3 GPR65 CD320 CLASP2 KMT5C RTCA HTT SOD2 SFRP5 BIN1 FGF6 POGK DIP2C AHSG PDC PLAAT2 LYPD5 VPS37A VPS13B GFOD1 PRKAA1 U2SURP KCND3 CD22 MYH10 DNAAF8 ATP5F1D ZNF605 HPRT1 MDH2 ST8SIA2 SLC1A5 CPSF6 BICD1 STX12 SLC22A14 ZNF285 SPINK5 IGL ZFYVE16 RCAN3 SLC8B1 AKT3 ZYX RUNDC3A PTGES NR2C1 MYCT1 SH3TC1 GATC BEX4 TRIM54 C22orf15 PIPOX ZBTB11 LMO1 PRIM1 IL17C TFPI2 CHRM4 RPS6 NUCKS1 EXTL1 NOD1 CTDSP1 CXCR6 WASL PRKCH LCN1 KIF2A SEC62 RAB8A PLXNB1 PHF6 MGAT4B PRSS2 PCMTD2 CLDN3 PFKM CACNB1 KCNA5 BCL2L11 C16orf86 ZDHHC17 NOCT HDAC8 PNCK PRKAR1A LETMD1 RREB1 ZNF132 LPA NDST3 ZNF260 ZNF177 TLE5 FXYD3 EIF2S3 MED20 MTHFR

Column: 41419_2023_5788_MOESM3_ESM.txt--Unnamed_256
Caption: on five independent GBM expression datasets for all the human TFs [33] (Supplementary Table **S2**)  Supplementary Table S2
Genes (505): AP1S1 BCL10 NFX1 LAD1 NCLN ERI3 DOK4 NUCB1 ZEB2 USP13 LYPD4 ADGRF1 FAM111A TSN CHRM5 ASB15 OBSL1 LHX9 HPN PPP4R3A VRTN TEX30 NOL6 FGF18 ACVR2A CRABP1 ZBTB5 EXOSC1 CHRNA2 RABGEF1 AFF4 DNAJC4 WNT6 CTPS2 TJP3 RNF38 PYGO1 KCNE2 SLC35F5 LSM8 CIB3 KCTD15 RELL2 DNAJB2 NFYA NOC4L SLC25A46 TUB ZC4H2 ZC3HC1 XDH TGM1 RUNX2 KLHDC7B NHLH1 NOVA1 TRAF2 PTK2B FA2H COMMD4 RAB17 RPS6KA5 PGM3 ENOPH1 IQGAP1 TCF4 BTAF1 GZMM CD164 GPM6A TCERG1L ITPR1 DIRAS2 ZKSCAN2 KRT40 BEND3 KYNU ISG20 MN1 ELP4 SSTR1 LRCH2 LRFN2 NTAN1 ZNF343 PURG SNX7 RCVRN LAMA5 KCNMB2 CCDC116 ENTREP3 ZNF165 CCT2 UCP3 TRAM2 MUC3A EMILIN1 RNPEPL1 CLCN7 RPUSD1 SH3BP1 MFAP3 PIK3R5 SORCS3 MCM10 USP20 DHX33 PERM1 MED14 CORO1B RNF41 GNAO1 TSKS DLX4 CHEK1 RBM22 FAM222A EXTL1 YTHDF1 MS4A5 RNF5 DSTYK TENT4B SRGAP1 SNTB2 LSAMP OR12D3 ENG CLEC4M ZNF512 TRIM31 TBL1Y CHST15 UBA1 ZNF41 CENPL RHOF NAT8 ANTXR1 HSPA6 CHRND ZNF71 ANXA2 PRPF3 CRCT1 CDC42EP5 PLCB4 GPX2 REG1A MUC16 SOCS7 ESRRA TP53TG5 VN1R2 NFKBIL1 ACADM TEAD2 TRIM28 CD63 INO80 SUGP2 ZBTB6 NUP54 ILKAP RBMY1A1 DPP6 TRNAU1AP BSND CLDN4 ADAMTSL4 FBXO21 RUFY2 VAPB SOX1 HAP1 SPPL2C CARM1 ZNF114 PGAM5 NVL MKNK1 PLEKHA6 HNRNPC ZNF124 GNAQ FAM20B GH2 LHB OXTR TGFB1 DNAJB4 CDYL C11orf71 DIO1 PAFAH1B2 GDF5 SPINT1 NPM1 KCNJ9 CRYBG2 ATP6V1A CHID1 NFIX DNM3 PLAAT2 ACBD3 LZTS1 C5orf34 HOXD9 VBP1 ZSCAN12 TSPAN1 DDX54 WARS1 AFF3 PMS1 CECR2 PYY AIRE TMPRSS2 ENPP2 IL6ST TACC2 GOLPH3L ATAD5 DCAF7 ACTRT2 WDR59 COXFA4L3 EPN1 SYT2 C5AR1 MZF1 TNNI2 PARP3 RNF126 CEP68 DPPA5 SRPK1 COL5A1 VPS16 FLVCR2 ENHO MEGF8 SRP19 PSTPIP2 ANKRD29 CBLL2 HOXC8 NCOA3 ATP6V1C1 NDUFS8 WASF1 TNFRSF21 IGDCC3 SPRR3 TRERF1 SPATA31E1 B3GNT6 PROZ MPC2 TTPA SULT1C4 HIC2 DNAJC5G CCDC167 SAMD9 ZXDC NOP58 RNF138 COG5 MAPK8IP3 SLX4 ZFP1 TRADD FBXW4 APCS PCDHB9 ADPRH CFAP410 PER1 LRRTM1 CLDN17 HELZ2 SNAP23 EGLN1 NPR3 PRRG2 DNAJC12 TLL2 FUT9 PCDHGA3 PKN3 MAP2K7 MAGOH CCDC184 MFSD1 ZNF607 B3GNT4 KLK2 HAVCR2 COBLL1 PSMF1 INSL3 ZNF627 SYN1 SRSF3 PRSS50 MICA ACOT9 SLC18A1 ATP2A3 HMBS NELFA ZCCHC10 NCF4 TMEM214 EFHD1 NCBP1 DISP1 FASN RNF40 RBPJL EHBP1 JDP2 DDX59 SLC22A8 PON1 RANBP3 FUT1 SLC6A5 SNX21 TRAPPC13 CHST8 JUND RCE1 LRRTM4 PTPN14 ARSA BECN1 TFCP2 IFNW1 SOWAHA PUS1 THEMIS2 DBT TTC5 PCM1 PCGF1 MARK2 SPMIP3 IMPG2 DDX18 TBL1X ITSN2 CSAD RSPH6A ELL HCRT STKLD1 TNKS AFF1 ROGDI ATP2A2 CARMIL3 PDCD1 CAPRIN1 STAP2 CYP1A2 NR1I2 MTMR9 PRKCZ SCD ZFYVE26 USP33 DOK3 MRPL36 SRFBP1 SLC16A7 EPHA1 SREK1 SAMD4B PHKG2 KMT5B RPRM GALE CLDN18 FAM3D ASRGL1 ZNF365 NAA60 RPA1 SPTB PORCN CHRNE PDZD8 AGBL5 EFCAB5 HABP4 AXL APBB1 MAT1A KIF5B RAE1 PRDM10 NFATC1 BTF3 SEC11A ANAPC13 ZNF675 MCM2 CACNA1C CSF1 MMP14 NAGLU ZNF202 KCTD12 ARF3 LRRC57 TSGA13 IGSF22 HTR3A CLDN19 H4C7 PHF10 RGS16 IRAK3 TNR TMEM176B TCIRG1 SIRPB2 SP3 TREX2 GDI1 KIF3C ELF4 MGRN1 SYNJ2BP TACR3 DDB2 PTGFRN CCDC40 GPR15LG VIL1 SCAMP4 MIA3 CD44 PRAMEF12 OR1I1 IL1RAPL2 NUMA1 GPATCH8 SIRT3 PRC1 ULK2 CCDC70 SLC25A5 ZNF180 LRRC41 PPP1R12B TIMP1 GANC CCNJ TERF1 POFUT2 NBN DMWD SPTBN1 SNORC FEM1A GRN AADAC IL6 LRRC43 TACR2 SPHK2 MEF2B CYP11A1 PDCD2L ZNF862 TARS1 GGA1 HNF4A CCL5 GM2A GRSF1 DEFB132 MEPCE COPS9 PHLPP2 RPS3A IFNA6 SDK2 CELA2A MECP2 SLC2A13 CLEC2B CFI SYT15 RAD23B CD86 SAG DDAH1 OGFR

Column: 41419_2023_5788_MOESM3_ESM.txt--Unnamed_257
Caption: on five independent GBM expression datasets for all the human TFs [33] (Supplementary Table **S2**)  Supplementary Table S2
Genes (506): WNT1 TRAP1 TAF1 CSE1L MAJIN HCRTR2 COL5A3 MMP14 ZFR ITPRIP AIRIM TAF8 RNF20 DUOXA1 IL11 PCDHB9 PLEKHG1 HCFC1 PIDD1 PRRX2 UBASH3A LSM7 STAT6 XPNPEP2 TPP1 MYO5B C16orf82 CYP11B1 CASP2 PARD6G CFAP74 JAKMIP1 UBE2A WDCP ABCB9 MGAT4C STC1 AQP3 SLC2A9 PRICKLE3 ZNF214 CS RFC3 NEUROD4 SSX1 C2CD4C DMAC2L TLE1 RHOA H1-4 ZBTB17 GPC1 HSBP1 IFT88 TERF2IP BHLHE41 PRSS50 KCNQ4 GALNT1 CD2 NDUFA5 TTLL10 OSCAR TLN1 TBC1D1 YES1 UBXN6 ADAMTS15 SERPINA4 GCNA TUSC3 SF3B4 STING1 ZNF365 ARHGAP5 MEGF11 TCEA1 LARP4B INTS7 APOA4 PKP3 SYNGR4 AP2S1 LY86 GNL1 NNMT GLMN YJEFN3 MNT CFLAR SPATA6L GABRG2 RARRES2 HCN1 B4GALNT3 PPIG TBX5 HDAC6 FAM47A CLDN6 RNF115 GNGT1 PLIN5 SLC25A42 PCED1B SMTNL1 ZNF436 ZNF521 SARDH GJC2 PSMB7 ARAP3 STAP2 TSC2 STRADA SMIM7 TULP4 SPIRE2 SLC9A8 ZSWIM5 ASCL1 KCNJ10 FGF6 CLTCL1 SMAD2 TSPAN8 CISH CCNP SPTBN5 DNAH1 NEFM DNAH3 MYNN DCAF10 CD19 ISM1 CCDC144A WIPF1 SRSF7 TXK KCNJ12 KLHL6 TMEM109 DKK4 ZCCHC17 CCDC112 GHRHR CYTH1 NMNAT1 CENPB IGFL2 EFCAB5 RNASEH2B HELLS NUCB2 GPR15LG UROD TP63 HOXC12 PROM1 SPMIP5 INTS11 GTPBP4 RPS8 MPPED2 DNAJC28 ANKRD53 ZNF559 FAM13A USP42 PRDM12 CC2D1A CCHCR1 RBM34 SFPQ BOD1 CABP2 TAS2R1 TRADD RHOF NAA11 PPP1R26 ACACA SGPL1 SNX12 PCGF6 ELAVL4 TNPO3 SSR3 KIF25 LAYN CCDC70 IFNGR2 PRKD2 RBM10 XAB2 PDE4A PSMA3 TSPAN1 NKX2-8 FAAP24 SUPT3H TRIM14 TAS2R10 ATP6V1C1 AHSG GSPT2 MROH2B CHD2 SERPING1 PPP2R2D SPEN KRT7 GPR78 PANK1 HS3ST5 TAL1 SLC12A7 MECOM PSMC3IP YWHAQ EHBP1 CCT6A PBRM1 SPAST PKMYT1 VANGL2 CNRIP1 PIP4K2B CD63 STEAP3 IL1B CHIA PCBP2 ETAA1 KRT83 AGXT SLC30A6 OBI1 KRT85 IL7R GDPD2 CEBPB ARHGEF12 ATXN1 RAB5A TKTL1 ZSCAN32 VCL RRN3 KMT5C BUD13 NEDD1 HPN ATL1 ZNF93 NFKBIL1 EFNB2 CCDC17 RTP3 CATSPERG RAX AP3D1 DVL2 DLX5 CARD14 TBX6 ZNF213 MID1IP1 GIMAP6 SNCA RPL36 BCL3 SIRT1 CAMSAP1 SLC66A1 SNX2 INHA TSPAN9 PVRIG DNAJB11 KLK8 PARP12 FZD5 ULK2 VPS16 WDR41 MFGE8 B3GNT6 KBTBD6 PARP10 ALDH5A1 NOVA2 MEF2A FOXP4 GLDC PYGO2 ZBTB46 ERBIN CHST4 ATP2A1 VASN CD79B CLEC11A RARG TOP3A GRN ZNF485 CTSG HOXC8 TADA3 MPHOSPH6 UTP18 PLPP2 CRISPLD2 NECTIN2 CDKN2B TTC22 TMEM219 PPP2R1A TOP1 COL13A1 KIF2A PNLDC1 CAB39 ACAT1 SKIC2 DPYSL4 SLC6A6 CHRNA3 PYY GCNT4 CHAC2 APCDD1 KAT5 RGS14 AKAP11 PEAK1 MAST3 ZBTB32 ZNF100 EPO RFTN1 ELL SERPINA10 TNNT1 IGSF9B RBM4 MAP4K3 CCDC6 CCL8 ZNF184 CIMAP1A SEC24D HAS2 MAPRE3 LANCL1 PNMA3 POLR3C CTCF SMPX ATP6V0B IRF4 DYRK3 MYH11 KRT10 PTH2 CDC37 POP4 JAKMIP2 SBNO2 CTF1 EML3 FBXL20 PHF7 IL10RA MUSK LPCAT3 ASCL3 CACTIN SETD6 KCNK9 CR1 H1-7 TM4SF1 ZFP37 PUS7 MLH1 SCN4A MTFR1 ZBTB20 ARMCX1 ZNF566 ZNF678 WDR33 KCNA1 NUP133 PAXX ITM2C PLN GEMIN7 PLA2G4A ZFYVE9 SPPL2B HABP4 SEMA4A SDR39U1 POLR3E PAPPA RUNX2 UQCRC1 MAP2 TNF CEP57 ING4 WDR62 HTR3A PCM1 BCL2 RECQL4 FDX1 SMARCC1 QDPR NDC1 FBXW2 SRRM1 SPPL2A MAP4K4 ARPP19 GPT HDGFL3 TIGD1 PCDHGA9 TRARG1 SPATA16 KIF1A PITPNM3 TGM7 AMER3 CNOT8 FOXD1 ITPR3 REG1B MUC13 ARID4B HSPA8 GUCY1B1 TAF4 QPCTL AKAP4 KCNH1 ZNF200 MOB4 ATP2A3 TXNL1 CNNM2 CYP2W1 GIPR NUAK1 SLC6A1 SRRM2 SMAD3 SSX3 TSC22D4 NRL RACK1 ESRP2 PRDM11 ZCCHC10 KEL ZRANB1 VSIG4 RNPEP KCNN1 GRM2 RGS20 TEKTL1 PCGF2 HIC2 STKLD1 NCOA3 GOLGA1 DRC4 GSPT1 MSR1 ADK SNRNP200 MEST RPAP2 XBP1 DYRK1B CDH26 SYN2 NHLH2 SPOP BCL7A GNAZ KRT38 HTR3B TRIM31 SYT7 PPEF1 PRPH TMEM63A TAF12 F11R

Column: 41419_2023_5788_MOESM3_ESM.txt--Unnamed_258
Caption: on five independent GBM expression datasets for all the human TFs [33] (Supplementary Table **S2**)  Supplementary Table S2
Genes (524): CIDEB ZFC3H1 PRODH2 IL17A TRIM51 MRPL19 PLSCR1 GNG3 DRC12 PIK3CA RHAG ESRRA MT1G SGCE ATP12A KISS1R PITX3 RHOXF1 AKAP6 L1CAM KLF15 TBXA2R ASB2 BMP1 ZFP37 RFPL1 TACSTD2 ETV2 SLC30A7 SOX11 DND1 TRIR GJD4 TMEM95 PARN CYP4F8 XDH PFDN4 RCOR3 SERP2 TRO TMOD1 GJA8 CNN2 ZNF577 SERPINF2 PLCD1 RABGAP1 TAPT1 MTERF1 DYNLT1 NYX FNDC3B NUP54 MAP4K4 FOXE3 WWOX TWF2 NOTUM QTRT1 SCN11A MCL1 TENT2 STYX PDHA2 AASDHPPT OR7A10 IL4R DSC1 SLC24A2 ACIN1 CNN3 MAGEA1 RNF121 IL15 MLXIP GSG1 ADCY1 CBR4 RRN3 POU2F1 AURKA TMEM214 TOP3A RSL1D1 FBH1 CSF1R HEYL PCDHA9 BAZ2A CARD14 TMEM143 CPNE1 ST8SIA4 TMCC1 SSX1 IQGAP1 PRSS8 NSF TRA2B FHDC1 GLRA2 ITGA2B AP3B1 C3orf70 NRAP PSMA8 CENATAC FUS TRIM17 MBOAT7 NDRG3 OSBP2 PYCARD CSRP2 OR10H1 EIF4E PMM2 SOX9 PAPSS2 NDUFV1 SNAP23 GET3 ZNF462 CHRNA4 TRIM26 IVNS1ABP TTPA RAD18 LACTB2 SNAPC3 RB1 SATB1 MTMR8 IL17RD COPB1 DYNC2I1 DDX52 KMT5B RBBP9 ESRP2 NALCN HRAS DNAJB2 NUP98 ZNF280D JMJD1C CYP2A6 POLL DUSP23 NAA40 SLC22A11 AK9 VSTM4 GFRA3 POMC ACSM1 VARS2 C1orf53 MTO1 ITFG2 LRIT1 TOM1 RPL36 INTS14 DCAF1 NKX3-1 NOP2 WNK2 GIP CD209 NTN3 PADI1 LCE1B HRH4 DCAF4 RAP1GAP2 PKP2 MAN1B1 SSX5 CHKB RHOB RIPOR3 TASOR BBX TBXAS1 ATF3 CYB561 RBCK1 UNC119 SCYL2 RUNDC3A ZAP70 RBM5 L3MBTL1 PSMG2 CSRNP3 SEMA6A IQCF5 RPS20 CRYGC PITX1 IQCF3 RIPPLY2 JOSD2 MINDY3 ARHGEF39 MTRF1 OSMR CRKL BICRAL CSNK1G1 KCNJ15 TGM3 TCL1A GNB4 ZNF692 USP14 AGXT DUOXA2 APOA1 SERPINA6 PRPF38A CHRDL2 INTS11 RP9 KCNIP2 SH2D2A PEPD B3GAT3 ZNF681 SACK1F SCML2 CLEC4E C6orf163 HTATSF1 RNGTT TECPR2 GPX8 PUM2 AFF3 ZNF711 TNFAIP8 LRRC40 DPCD RAB3D SARS2 SPATA25 CRYGB VARS1 BEX4 PSMC4 ARID4B CTNNA3 KHDRBS2 STAG2 SLC5A5 CLDN19 PLEKHG6 AIFM3 GPR162 ZNF771 ZNF589 PDE6G HTR5A NRP1 KNDC1 ZNF557 VENTX GFI1B CYP17A1 SSBP1 TPD52L1 RRBP1 BIRC5 ATP6V1B1 JUND TEX35 KDM4B PBX4 DAPK1 PPP4R1 POLG MSMB FIP1L1 ZNF253 TFDP1 COL11A2 CALR SMIM8 ZNF236 ZNF467 NEU2 WDTC1 WIPF1 CNNM2 INPP5B KCND3 DNAJC27 BAG5 TAS2R1 UBXN7 AASS ENPP7 ZC3H7B PRTN3 EEF1D AMMECR1L XPO7 CISD1 RPL3 UPF2 ANP32E MED14 BRF1 ZIC3 CEACAM1 NAA25 KAT6A ARIH2 COA7 SCAMP1 CTSD SARDH CALB1 PCNX3 CBY2 SEC62 C1orf198 YEATS2 GARIN4 PPP4R3A CLN8 VRTN TIMM17B CHIA SENP6 MTFR1L DNAAF5 IRF2 ZNF174 UBOX5 TRMT1 PTPN13 ESRP1 ESD NHERF4 GPA33 PILRA STX6 STK25 ATP1B1 SP3 FOXA2 GPATCH4 NUP160 TMED8 CFB NMRK2 PNMA3 C11orf86 SEC24D ZNF655 SOST TNP2 UBE2J2 SRSF7 PFKFB2 PLEKHA7 TAF5 GDE1 GATAD2B DDX11 ALOX12B CORO1A HCK MPZL1 PLEKHA4 TRPV4 CDH11 COLEC12 RELA MAGI1 PPP1R12A RPGRIP1 CABP4 DLG3 NAT8 RBMS2 ADAT3 SLC7A2 GNAS CHRM2 VMA21 ESAM MYO9B SUV39H1 RAB3GAP1 TGFB1 HSPG2 KCNE3 KCNS1 CDC23 TLN2 PRDM5 TNF NR3C1 PIWIL1 BLTP2 HRG IFNA2 CYP1A2 RECQL5 ZNF821 ANGPT4 PLPP3 KCNQ3 IDUA KRT19 PTER WBP4 PBOV1 DMBT1 TGFBRAP1 CNTNAP5 MARVELD3 ABT1 MT1M NANOS1 KDM2B TP53TG5 MED9 RAB25 IL2RA AUH LAPTM5 ENPEP TCF21 MED29 DCX RCSD1 CNR2 MRTFA KANSL2 PAX8 SLC25A1 TJAP1 SERPINA5 TULP2 TONSL ZNF169 HPX CPN2 DLK1 PHF1 ADCY10 SBK1 CXCL6 KCNK16 RTTN COX6A2 EXOC3L4 AGPS MIGA1 SPHK2 COIL UBE2B MKI67 TRABD NCOR2 GRN AURKAIP1 FBXL18 KIF12 CTSA GUCA1A GRIN2A CCNB2 LFNG E2F1 EEF2K METTL9 TGFB2 ARHGDIG IARS1 GLYR1 UBE3D MLST8 SRD5A2 BICD2 TAX1BP3 SOX12 CABP2 RPL26L1 DERA CD3D KHNYN DNPH1 CACNA1I SEC22B AKIRIN1 TMEM209 NRDC YEATS4 AIRE TTF1 ALG13 KCNAB2 DNAI7 EPC1 WDHD1 CCDC9 RASGRP4 PRM2 SRGAP3 INS CA5B SH3BGR TG ASGR1 SRP72 TSPAN1 WDR47 PARP6

Column: 41419_2023_5788_MOESM3_ESM.txt--Unnamed_259
Caption: on five independent GBM expression datasets for all the human TFs [33] (Supplementary Table **S2**)  Supplementary Table S2
Genes (500): PDGFB SMPD3 MED31 GH1 SEC31B PPP1CA GPC1 PHF20L1 PRDX2 NRN1 RAB11FIP2 SPTBN4 SMIM7 PSRC1 PARD3 NUCB2 CALHM1 SUPT16H NOTCH3 ALDH16A1 MRPL38 AGAP2 DOCK8 TAF6L MATN1 NEU2 DUSP4 ZFAND6 GNAO1 SMARCAL1 VWDE SRGAP2C ARPC2 FABP6 WRAP73 ADM2 UTP18 HS3ST4 TUBA4B CCS MYF5 ATP9A RECQL4 DPYSL4 TTLL7 VAMP8 SLC26A1 GPR108 USP14 LATS1 MEP1A RARRES2 USF2 TNFAIP3 CDK11A BCL11A DCK ADAMTSL5 STAU1 NR0B1 IAPP ARFGAP1 OR10J1 KRIT1 GBP5 BICDL1 SCN10A RNF150 ADORA1 EEF1AKMT3 KRTAP8-1 ZNF337 ELL2 RPL41 TMEM86A STT3A NEU1 MED7 ATAD1 CCR8 MYO3A ZEB1 EIF4A1 ADAM12 VASN TSPAN32 SCGN CD63 DNASE1L2 GPX5 RNF126 SPMAP2 SERPINA4 NRBF2 MTHFS PLOD2 CLIP4 ITGAX PTPN1 TRIO EPN2 AIRIM WRN DDX20 SRSF3 CGGBP1 MIS18A SLC8A1 ERH NLRP2 RPL8 EMC6 GTSF1L IGDCC4 RBPJL CNTFR TRPV4 TAF13 ZNF596 TRAM1 MSL1 A4GALT PCDHA9 WDFY3 AKT1 EIF6 C6orf58 PPP4R1 BEST1 SCN2B UPK1A ZNF7 WFIKKN1 TMEM151B RNF186 RNF5 IER3IP1 HTR3A SFI1 PPP6R2 CTSG ACVR1 HSF4 SSTR2 SEMA3F SMR3A ADGRB2 SFRP5 GYG2 VPS35L HEXB BDH2 PFKFB3 PIANP PI4KB C4orf17 GIPR CAND1 CEP164 WDR90 RAET1E H2AC4 EXOSC1 COA7 CD244 ATP2A3 IQSEC2 MAST2 CD86 TRPC4 ZBED3 TSPAN14 BTG1 TCL1A TRIM46 B3GNT6 YAE1 OR7A10 CCL21 SLC22A14 AWAT1 KLF12 TNK1 RBBP9 CDKN1C LUC7L3 SPG7 SDK2 UBE2N ARMC2 YIPF5 IQGAP1 ZNF292 SALL4 NCOA4 PLA2G5 SIGLEC6 ZNF607 RPL4 KCNS1 PDXK B4GALNT3 HSP90B1 POT1 POLD2 SLC6A4 SH3KBP1 PRR4 RAD17 FXYD3 CASS4 SLC7A4 ZNF343 KCTD2 BAG4 TRIM2 CFI NFYA USP42 CETN2 ATP2B4 PDE4C ATAT1 TIFA CCL19 OR10H3 SNRPB2 NOP14 NELFCD DCT NCDN TP73 ZNF713 IL15 HECA ANKRD10 KCNC4 MYH7 FAM171A1 LIFR ITGA9 CYP2E1 ZNF451 BUB3 ZNF267 SH2D3A PPP1CC SERPINB13 GLMP SKIC3 PSMC4 TMOD3 RREB1 DCSTAMP CZIB PRTN3 XRCC2 TACR3 ZNF572 ALPI NOS3 SFT2D3 TMEM273 FLT3 HFE SUN2 TSPAN7 ACAP1 RGS12 CD53 CACTIN VDR RASA3 MAPK8 WFDC9 APLP1 OR51I2 HEBP2 PCDH1 APPL1 CYP4B1 GUCA2B TLN2 NFATC1 GAL3ST1 SEMA3D TXNDC11 TMEM45A TCEAL4 SLC30A1 ASB15 SEC62 IL27 NOL11 GABARAP FAM187B SLC29A1 PNLIPRP2 FKRP NXNL1 SCG5 PRRG2 EPS8L1 AGPAT4 WIPF1 COQ10A UCN3 TK2 ATP6V1A ARMC7 STAT1 PARVB PRR3 ACBD3 SAMD4B AGBL4 ALLC ALAS2 CPLX1 GK2 CPNE7 RXRB ME1 GRM2 NFATC2IP TEX13A TLX1 TSN STMN1 ARHGDIA MOGAT2 ANKRD46 PLAGL1 GABPB1 CSNK2A1 NPPC TARS1 SLC66A1 ILKAP ZNF793 CHRNB2 CCDC92 ENG WDR62 SNRNP35 COL10A1 STBD1 CEP112 TAL1 MYNN SHANK3 BLOC1S6 LRP5 CD58 STMN2 CRYAA PPM1E CXCL12 RAD54L COPG2 RIMS1 COL3A1 PGCKA1 CLDN23 ZBTB35 IVL MLLT10 NYX ZNF324 RBM5 ZBTB43 SOS2 CLDND1 ARL15 TGM3 DNAI2 SPAG9 DIS3 RHO PKD2L1 FPGS KIF3A TULP1 CDK5R1 COMMD4 NDUFB7 RIMS3 NUDC TRIM66 H1-6 SERPINC1 CPZ EPB41L5 CPA2 RELT AMZ1 BTF3 IFNA6 SP1 TSNARE1 KCNJ5 EPAS1 MCM10 HTR3C NBN AMBP CIDEC TTC19 CSNK1G1 STARD10 ARHGAP33 ARHGAP32 IDH3G EPSTI1 USO1 ZNF711 USP15 TBX1 SENP7 DCP2 PAPOLA DLX4 NTRK2 CYP2A7 TWF2 IL36A REG3A MRPL49 MSH2 ZNF677 LOXL4 CDC123 CLPB IL16 TTI1 ADGRV1 RECQL5 PPP1R15B DNAH3 NPY ZBTB49 IRAK1 LYRM7 ZYX TNFRSF11B CXCR4 ZC3H15 CACNB1 OMP CCDC40 TFF2 NRBP1 USP2 SMG7 CFLAR THAP7 BRCA1 DUOXA2 PTTG1 PARVA KIF12 GRIA4 TRIB2 KCNJ3 IRF6 KCNS2 MPO RBM25 STMP1 SPEG COMT RNF220 CST1 LARS1 PIWIL2 RTTN TRIM33 UCHL1 NOP53 GPT GARIN6 UNC13A TPPP2 GOT1 GIN1 UBXN8 ALG6 TRPM8 ATP6V1E1 KMT5B PPL MRPL1 MSH6 TMEM88 ZNF573 FXR2 NDUFB6 TBXA2R HHIPL2 CIMIP1
